Source: Rummagene, which extracts columns of genes from supplementary tables. Genes are given as human symbols even where the study used another organism, and not in the table's order.

Genes (25): CLC CXCR1 CCDC81 GNLY FTH1 FCN1 FFAR2 CMTM2 CD300LB CHI3L1 APOBEC3A MMP9 FCGR3B ADAMDEC1 CHIT1 CCL7 MMP25 DCSTAMP SDS ATP6V0D2 FOXD1 TM4SF19 CCL22 HOXC8 CXCR2
Column: pnas.2413043122.sapp.pdf-2-0_9_1

Genes (8): GPNMB CXCL5 PPDPF FABP4 LAMP1 CHI3L1 CRABP2 APOC1
Column: pnas.2413043122.sapp.pdf-5-Unnamed_12

Genes (20): CCL7 GAL CTSW MT1G LAIR2 CTSZ CCL2 GNLY CHIT1 IL3RA VCAN FCN1 MT1H APOE GPC4 SPP1 CSF3R CD14 KLRC4 NAMPT
Column: pnas.2413043122.sapp.pdf-5-Unnamed_13

Genes (19): TM4SF19 LYZ LAPTM5 TYROBP LSP1 FGR TMEM176B CD52 GAL CD36 FCER1G CHIT1 LILRB4 ACP5 CD53 MMP9 IL1RN FBP1 SPI1
Column: pnas.2413043122.sapp.pdf-7-Unnamed_0

Paper: PMC11929405
